Paper: PMC10882576
Gene lists read by software from the paper's tables and supplementary files (Rummagene). Names were converted to human gene symbols, whatever the organism studied; row order is not kept.

Column: ac3c03686_si_002.xlsx-Table_S2-Table_S2_The_peptide_target_list_for_the_response_curve_experiment
Genes (96): ADH7, ADIPOQ, AFM, AGT, AHSG, ANXA2, ANXA5, APCS, APOA1, APOA2, APOA4, APOC1, APOC3, APOD, APOH, APOL1, B2M, BST2, C3, C9, CA2, CD44, CFB, CFH, CLU, CP, CRNN, CRP, CST3, CSTA, CXCL8, DSG3, ENO1, F12, F2, FGA, FGB, FLNA, FN1, FSCN1, GANAB, GC, GM2A, GSN, GSTP1, HMGCS1, HP, HPX, HSP90B1, HSPA1L, HSPA5, IGFBP3, IL18, ISG15, ITIH1, KLK1, KNG1, KRT18, KRT8, LAMC2, LCN2, LDHA, LGALS3BP, MMP1, MMP9, NAMPT, ORM1, PADI1, PFN2, PLG, PRDX2, S100A2, S100A4, S100A8, S100A9, SAA4, SELL, SERPINA1, SERPINA3, SERPINC1, SERPIND1, SERPINF2, SERPING1, SOD2, SPARC, STAT1, STMN1, TIMP1, TNC, TSPAN6, TTR, TYMP, ULBP2, VTN, WARS1, YWHAB

Column: ac3c03686_si_002.xlsx-Table_S5-Table_S5_Manually_qualitfied_samples_of_our_in-house_OSCC_dataset
Genes (49): ANXA2, CA2, CCN1, CD44, CRNN, CST3, CSTA, DSG3, EGFR, FLNA, FN1, FSCN1, GANAB, GBP1, GDF15, GSTP1, HGF, HMGCS1, HSP90B1, HSPA5, IGFBP3, IL6, ISG15, KNG1, KRT18, KRT8, LAMC2, LDHA, LGALS3BP, MMP1, MMP13, MMP2, MMP3, MMP9, PLAU, PRDX2, S100A9, SOD2, SPARC, SPP1, STAT1, TGFB1, TIMP1, TNC, TP53, TYMP, ULBP2, WARS1, YWHAB
